Paper: PMC9744876
Gene lists read by software from the paper's tables and supplementary files (Rummagene). Names were converted to human gene symbols, whatever the organism studied; row order is not kept.

Column: 41467_2022_34889_MOESM3_ESM.xlsx-Sheet1-Gene
Caption: metastatic or poised for osimertinib resistance share common molecular features. Genes highly expressed in R**2**  Supplementary Data 2
Genes (246): ABCA7 ACD ADRM1 AKR1B1 ANKRD1 AREG ARHGAP29 ARHGDIB ASNS ATP5MF ATP6V1D ATP6V1F ATP6V1G1 AURKB AXL B2M BBLN BCL2L1 BLOC1S1 BRI3 BST2 BTF3 C1QBP CALM2 CAPG CARHSP1 CCDC57 CCDC71L CCDC85B CCM2 CD163L1 CD24 CD320 CD58 CD59 CD63 CDA CDC42EP1 CDC42EP5 CDC45 CDCA3 CDK1 CENPA CENPV CENPX CFD CHCHD10 CIAO2B CITED2 CKB CKLF CKS2 CLIC3 COMT COXFA4L3 CST3 CST6 CSTA CSTB CYSRT1 DDT DEFB1 DGCR6L DTYMK EIF1 EIF2S1 EIF4A1 EMC6 EZH2 FABP5 FAM107B FASTKD4 FBXO2 FHL2 FILIP1L FIS1 FOSL1 FOXD1 FTH1 FTL FXYD5 G0S2 GAPDH GDF15 GLRX GNG11 GNG5 GPRC5A GRN GSN GSTK1 GSTM3 GSTM4 GSTO1 GSTZ1 H1-0 H1-10 H2AC25 H2AJ H2AZ2 H3-3B H4C3 HERPUD1 HES7 HLA-B HSPB1 IFI27L2 IFITM3 IL11 IL18 IL32 ITGA2 ITGA3 JAK1 KLK5 KPNA2 KRT17 KRT18 KRT19 KRT23 KRT7 LAMB3 LAMTOR5 LCN2 LGALS1 LGALS3 LMO4 LSM3 LY6D MAN2A1 MAP1B MB MCTS1 MDK MGP MIF MOK MRPL12 MRPL15 MRPL20 MRPL27 MRPL40 MRPS33 MSN MT1A MUC16 NBDY NDUFAF8 NDUFB2 NDUFS6 NSA2 NUDT8 NUPR1 OCIAD2 ODC1 OPTN OST4 PARD6A PDLIM4 PHGDH PHPT1 PI3 PLAAT3 PLK1 PLP2 POLD2 POLE4 POLR2J POP7 PPIA PRDX5 PRNP PSAP PSCA PSMA5 PSMB1 PSMB6 PSMB7 RABAC1 RAMP1 RANBP1 RETREG1 RHEB RHOC RPL26 RPL36AL RPL37 RPL5 RRM2 RTL8C S100A4 S100A6 S100A9 S100P SACK1A SAT1 SELENOM SELENOW SERF2 SERPINE1 SH3BGRL3 SLC16A4 SLC39A4 SLPI SMARCB1 SNRPD3 SPP1 SRM SRP19 SSBP1 STK17A STXBP6 SUB1 SUN3 SVIP TACSTD2 TFPI2 THAP7 TIMP2 TMEM106C TMEM208 TMEM230 TMSB10 TMUB1 TNFRSF12A TPI1 TRAPPC1 TRIR TUBA1B TUBA1C TUBB4B TUBG1 TXNDC17 TYMS UBC UBE2C UBE2L3 UBE2S UBE2T UFD1 UPP1 UQCR10 VTI1B WFDC2 YDJC ZWINT

Column: 41467_2022_34889_MOESM2_ESM.xlsx-Sheet_1-Supplementary_Data_1_Genes_that_distinguish_PC9_sub-populations_as_determined_by_scRNA-seq
Caption: re-modeling (Ras homolog gene family, member C; RHOC)20, extracellular matrix (ECM) turnover (Plasminogen activator inhibitor-**1**)  Supplementary Data 1
Genes (1793): AARS1 ABCA7 ABCC2 ABCC3 ABCF1 ABCG2 ABL2 ACADVL ACBD6 ACD ACOT13 ACOT9 ACSL3 ACTG1 ACTN1 ACTR2 ACYP1 ADAR ADGRG1 ADIPOR1 ADM ADNP ADPRM ADPRS ADRM1 ADSS2 AEN AFDN AGAP1 AGPAT1 AGR2 AHCY AHNAK AHNAK2 AIMP1 AJUBA AKAP12 AKAP8L AKIRIN1 AKR1B1 AKR1B10 AKR1C1 AKR1C2 AKR1C3 ALCAM ALDH1A1 ALDH1A3 ALDH3A1 ALDH3A2 ALDH3B1 ALG13 ALKBH1 ALKBH3 ALOXE3 ALPP AMIGO2 AMOTL2 ANAPC11 ANKLE2 ANKRD1 ANKRD12 ANKRD54 ANLN ANP32E ANXA2 ANXA5 APH1A AREG ARF4 ARFRP1 ARG2 ARHGAP11A ARHGAP29 ARHGDIA ARHGDIB ARHGEF28 ARID4A ARID4B ARID5B ARL14 ARL14EP ARL2BP ARL4A ARL4C ARL5B ARL6IP1 ARNT2 ARPC1A ARPC1B ARPC2 ASAP2 ASB1 ASH1L ASNS ASPM ASS1 ATAD2 ATF3 ATF4 ATF7IP ATG101 ATOX1 ATP13A3 ATP1B1 ATP2B1 ATP5F1A ATP5F1E ATP5MC1 ATP5MC2 ATP5MF ATP5PB ATP6V0B ATP6V1D ATP6V1F ATP6V1G1 AUP1 AURKA AURKB AVPI1 AXL AZIN1 B2M B3GNT5 B4GALT2 BAG1 BARD1 BASP1 BATF BAZ1A BBC3 BBLN BCAP29 BCAS2 BCAT1 BCL10 BCL2L1 BCL7B BCL7C BCLAF1 BDP1 BET1 BEX2 BEX3 BHLHE41 BID BIRC2 BIRC3 BIRC6 BLOC1S1 BNIP1 BOLA3 BORCS7 BRCA1 BRD2 BRD8 BRD9 BRF2 BRI3 BRK1 BST2 BTF3 BTF3L4 BTG1 BUB1 BUB1B BUD23 BUD31 BZW1 BZW2 C11orf24 C12orf57 C12orf75 C19orf25 C19orf53 C1QBP C1QTNF6 C1RL C1orf122 C1orf35 C1orf52 C6orf132 C9orf85 CACNG6 CACYBP CALD1 CALM1 CALM2 CALU CAMK2N1 CAMLG CAMTA2 CANX CAPG CAPRIN1 CARD19 CARHSP1 CARS1 CAV1 CAVIN1 CBX3 CBY1 CCDC137 CCDC174 CCDC186 CCDC50 CCDC57 CCDC59 CCDC66 CCDC71L CCDC80 CCDC85B CCDC88A CCM2 CCN1 CCN2 CCNA2 CCNB1 CCNB1IP1 CCND3 CCNF CCNI CCNL1 CCPG1 CCS CCSER2 CCT3 CCT4 CD151 CD163L1 CD24 CD2AP CD320 CD44 CD46 CD55 CD58 CD59 CD63 CDA CDC20 CDC34 CDC42EP1 CDC42EP2 CDC42EP3 CDC42EP5 CDC45 CDC5L CDCA2 CDCA3 CDCA5 CDCA8 CDCP1 CDH1 CDK1 CDK13 CDK2AP2 CDK5RAP2 CDK6 CDK7 CDKN1A CDKN1B CDKN2A CDKN2AIP CDKN2B CDKN2D CDV3 CEBPB CEBPD CEBPG CEBPZ CENATAC CENPA CENPE CENPF CENPU CENPV CENPX CEP350 CEP55 CFAP36 CFD CFLAR CGGBP1 CGRRF1 CHAC1 CHCHD10 CHCHD7 CHD2 CHD4 CHIC2 CHML CHMP1A CHMP1B CHMP2B CHMP4A CHMP4C CHPF CHTF8 CHTOP CIAO2B CIAPIN1 CIRBP CIRSR CISD3 CITED2 CITED4 CKAP2 CKAP2L CKAP5 CKB CKLF CKS1B CKS2 CLASRP CLDN1 CLDN4 CLIC1 CLIC3 CLIC4 CLK1 CLK4 CLSPN CLTB CMBL CNBP CNN3 COA6 COA8 COMMD6 COMT COPA COPS9 COQ10A COQ9 COTL1 COX14 COX17 COX19 COX6A1 COX7A2L COX8A COXFA4L3 CPEB4 CRB3 CREB5 CREBRF CRIM1 CRTAP CRYBG1 CSE1L CSKMT CSNK1D CSRNP1 CSRP1 CST3 CST6 CSTA CSTB CTDNEP1 CTNNA1 CTNNAL1 CTSD CTSL CUL3 CWC25 CXCL16 CXCL8 CXXC5 CYB5A CYB5D2 CYB5R3 CYCS CYLD CYP1B1 CYSRT1 CYSTM1 DAAM1 DAGLB DAP DAP3 DAPK3 DAPP1 DBF4 DBN1 DBNL DCXR DDA1 DDAH1 DDAH2 DDIT3 DDIT4 DDT DDX1 DDX17 DDX19B DDX3X DDX46 DDX56 DDX60L DEFB1 DEGS1 DEK DEPDC1 DERL2 DESI1 DGCR6L DGUOK DHCR24 DHFR DHRS2 DHX36 DHX9 DIAPH1 DIAPH3 DIO2 DKK1 DLGAP5 DLST DMKN DNAJB2 DNAJC2 DNAJC25 DNAL4 DNPH1 DNTTIP1 DNTTIP2 DOHH DPF2 DRAP1 DRG2 DSP DSTN DTL DTYMK DUS1L DUSP1 DUSP14 DUSP5 DUSP6 DUSP8 DYNC1LI2 DYNLL2 DZIP3 E2F4 EAPP ECT2 EDF1 EDN1 EEA1 EEF1A1 EEF1A2 EEF1B2 EEF2 EFNA1 EFNB2 EGFR EGR1 EHF EID2 EIF1 EIF1B EIF2B2 EIF2S1 EIF2S2 EIF3B EIF3E EIF3F EIF3H EIF3L EIF4A1 EIF4A2 EIF4B EIF4EBP1 EIF4G1 EIF5 EIF5A EIF6 ELF1 ELF3 ELL2 ELOB ELOVL1 EMC6 EMD EMP3 ENAH ENC1 ENO3 ENTREP3 EPAS1 EPB41L2 EPC1 EPHA2 EPHX1 EPN1 EPRS1 EPS8 ERCC4 EREG ERGIC3 ERLEC1 ERRFI1 ERVK3-1 ESCO2 ESF1 ETF1 ETFRF1 ETHE1 ETS1 ETS2 ETV5 EXO1 EXOSC8 EZH2 EZR FAAP20 FABP5 FAF2 FAM107B FAM111A FAM120AOS FAM133B FAM174C FAM241A FAM32A FAM53C FASTKD4 FAU FBLN1 FBXO2 FBXO27 FBXO32 FBXO5 FBXW5 FDPS FEZ2 FGFR1OP2 FH FHL2 FIBCD1 FILIP1L FIS1 FKBP1A FLOT1 FN1 FOS FOSL1 FOSL2 FOXD1 FOXO3 FOXQ1 FRMD6 FSCN1 FSTL3 FTH1 FTL FUBP1 FUT8 FXYD3 FXYD5 FYB1 G0S2 G3BP1 G6PD GABARAPL1 GABARAPL2 GABRE GADD45A GADD45B GADD45G GANAB GAPDH GATA3 GATAD1 GCC2 GCSH GDF15 GDI1 GGCT GGNBP2 GHITM GJB3 GLRX GLRX2 GMFB GMPS GNAS GNB2 GNG11 GNG5 GNPDA1 GOLGA4 GOLGB1 GOLM2 GOLT1A GOSR2 GOT1 GPATCH2 GPATCH4 GPBP1 GPCPD1 GPI GPR87 GPRC5A GPX2 GRK6 GRN GSN GSR GSTK1 GSTM3 GSTM4 GSTO1 GSTZ1 GTF2B GTF2F2 GTF3A GTSE1 GUK1 GULP1 H1-0 H1-10 H1-2 H1-3 H1-4 H1-5 H2AC12 H2AC20 H2AC25 H2AC6 H2AJ H2AX H2AZ2 H2BC11 H3-3A H3-3B H4C3 H4C8 HAPSTR1 HBEGF HCFC1R1 HDGF HDGFL3 HERPUD1 HES1 HES4 HES6 HES7 HEXIM1 HGS HIF1A HIGD2A HINT1 HJURP HLA-A HLA-B HLA-C HLA-E HMGA1 HMGB2 HMGB3 HMGCS1 HMGN1 HMMR HMOX1 HMOX2 HNRNPA0 HNRNPA1 HNRNPA2B1 HNRNPA3 HNRNPAB HNRNPD HNRNPH1 HNRNPH3 HNRNPM HNRNPU HOMER3 HP1BP3 HSD17B4 HSF1 HSP90AA1 HSP90AB1 HSP90B1 HSPA1A HSPA1B HSPA4 HSPA5 HSPA9 HSPB1 HSPB8 HSPD1 HSPE1 HTATSF1 HUS1 IAH1 IARS2 ID1 ID3 IDH1 IER2 IER3 IER5 IFI27L2 IFITM3 IFRD1 IFT25 IFT43 IGBP1 IGF2BP2 IGFBP3 IK IL11 IL18 IL23A IL32 IL33R IL6 IL6ST ILF2 ILKAP IMPDH2 INCENP INHBA INHBB INTS13 INTS6 IPO5 IQGAP1 IRF1 IRF2BP2 IRS2 IRX3 ISCA1 ISG20 ISG20L2 IST1 ITGA2 ITGA3 ITGAE ITGB1 ITGB1BP1 ITPA JAK1 JCAD JMJD1C JMJD6 JOSD1 JPT1 JTB JUN JUNB JUND KAT5 KATNA1 KCNJ12 KCTD11 KCTD3 KDM1A KDM5B KDM6B KDSR KHDC4 KIF11 KIF14 KIF15 KIF18A KIF1C KIF20A KIF20B KIF23 KIF2A KIF2C KIF3B KIFC1 KIFC3 KIN KLF10 KLF4 KLF5 KLF6 KLK5 KLK6 KNL1 KPNA2 KPNA4 KRABD5 KRT10 KRT17 KRT18 KRT19 KRT23 KRT7 KRT80 KTN1 KXD1 L1CAM LAGE3 LAMB3 LAMTOR2 LAMTOR5 LARP1 LARP6 LARS1 LBR LCN2 LCP1 LDHB LENG1 LEPROT LETMD1 LGALS1 LGALS3 LIMA1 LIMCH1 LMAN1 LMNA LMNB1 LMO4 LRATD2 LRIF1 LRP10 LRPPRC LRRC75A LSM1 LSM10 LSM2 LSM3 LTAP1 LUC7L LY6D LY6E LY6K LYAR MACF1 MACROH2A1 MAFF MAFG MAGOH MAL MAL2 MAN1A2 MAN2A1 MANBAL MAOA MAP1B MAP1LC3B MAP2 MAP2K3 MAP3K14 MAPK8 MARCHF5 MARCKS MARCKSL1 MAZ MB MBD2 MBIP MBNL2 MBP MCL1 MCRIP1 MCTS1 MDK ME1 ME2 MED10 MED19 MED8 MEGF9 MEPCE MESP1 METRN METRNL MFAP1 MGAT4B MGLL MGP MGST3 MIA2 MIA3 MICA MIEF2 MIER1 MIF MIS12 MIS18BP1 MITD1 MITF MKI67 MMP24OS MNAT1 MND1 MOK MOSPD1 MPC2 MPZL1 MRM3 MRPL10 MRPL12 MRPL14 MRPL15 MRPL20 MRPL27 MRPL32 MRPL33 MRPL40 MRPL49 MRPL9 MRPS30 MRPS31 MRPS33 MSH2 MSH6 MSI2 MSN MT-ATP6 MT-ATP8 MT-CO1 MT-CO2 MT-CO3 MT-CYB MT-ND1 MT-ND2 MT-ND3 MT-ND4 MT-ND4L MT-ND5 MT-ND6 MT1A MT1X MT2A MTCH1 MTDH MTHFD2 MTRF1L MUC16 MUS81 MXD1 MYADM MYBL2 MYC MYH15 MYH9 MYL12A MYL12B MYL6 MYL6B MYL9 MYO10 MYO1B MYOF MYSM1 N4BP2L2 NABP1 NABP2 NAPA NARS1 NASP NAT14 NAT9 NAXE NBDY NBEAL1 NBR1 NCAPD2 NCAPD3 NCAPG NCAPH NCEH1 NCOA7 NDC80 NDUFAF8 NDUFB2 NDUFC1 NDUFS1 NDUFS2 NDUFS5 NDUFS6 NECTIN2 NEDD4L NEDD9 NEIL3 NEK2 NEMF NENF NEU1 NEXN NF2 NFAT5 NFATC2 NFE2L2 NFIL3 NFKB1 NFKB2 NFKBIA NFKBIB NFKBIE NFKBIL1 NFYB NGF NICOL1 NIFK NIPBL NMB NME4 NOAZFP NOC3L NOL7 NOL8 NOP53 NOP58 NOSIP NOTCH2 NPC2 NPLOC4 NPM1 NQO1 NR0B1 NR1D1 NR1D2 NR1H2 NR2F2 NR3C1 NRBF2 NSA2 NSD1 NSRP1 NT5C NTMT1 NUAK2 NUCB2 NUCKS1 NUCLEOLIN NUDT14 NUDT16L1 NUDT3 NUDT8 NUF2 NUFIP1 NUPR1 NUSAP1 NXF1 NXT1 OCIAD2 ODC1 OFD1 OLFML3 OLR1 OPTN ORAI1 ORC6 OSBPL1A OSER1 OSGIN1 OSR2 OST4 OVOL1 OXLD1 PABPC1 PAK1IP1 PALS1 PANK2 PARD6A PARD6B PARP14 PAWR PBDC1 PBX1 PCDH7 PCID2 PCK2 PCLAF PDIA4 PDIA6 PDLIM1 PDLIM2 PDLIM4 PDLIM7 PDRG1 PEA15 PEF1 PEG10 PELO PER1 PER2 PEX16 PFDN1 PFDN2 PFN1 PGD PGF PGLS PGRMC2 PHACTR4 PHB2 PHC2 PHF14 PHF20 PHF20L1 PHGDH PHKG1 PHLDA1 PHLDA2 PHLDB2 PHPT1 PI3 PIF1 PIM3 PIP4P1 PIR PISD PITHD1 PITX1 PKIB PKIG PKN1 PLAAT3 PLAU PLCB4 PLCG2 PLK1 PLK2 PLP2 PLPPR2 PLRG1 PLS3 PMAIP1 PMEPA1 PMM1 PMPCB PNISR PNKD PNN PNP PNPLA2 PNPLA8 PNPT1 PNRC1 PNRC2 POLD2 POLE4 POLR1D POLR1F POLR2A POLR2C POLR2E POLR2J POLR2K POP7 POPDC3 PPCDC PPCS PPDPF PPIA PPIC PPIE PPIF PPIG PPIL4 PPM1G PPP1CB PPP1R12A PPP1R14B PPP1R15A PPP1R1C PPP1R2 PPP2R2A PPP2R5E PPP4R2 PPP6R1 PRDX1 PRDX5 PRELID1 PRKDC PRKRIP1 PRMT5 PRNP PROSER2 PRP4K PRPF38A PRPF38B PRR13 PRRC2C PRRG4 PRSS22 PRSS23 PSAP PSAT1 PSCA PSMA3 PSMA5 PSMB1 PSMB6 PSMB7 PSMC3IP PSMC4 PSMD1 PSMD14 PSMD2 PSMD7 PTGR1 PTMA PTMS PTP4A1 PTPRR PTTG1 PUF60 PURA PVR PXDN PYCR1 PYROXD1 QKI QSOX1 RAB10 RAB13 RAB17 RAB1B RAB25 RAB32 RAB5A RAB9A RABAC1 RABGGTB RAC2 RACK1 RAD21 RAD51AP1 RAE1 RAET1L RALA RALY RAMAC RAMP1 RANBP1 RAP1B RASSF1 RBBP7 RBBP8 RBCK1 RBFOX2 RBKS RBM22 RBM3 RBM39 RBM42 RBM8A RBMS1 RCN1 RCOR1 RDH13 RDX REEP5 REL RELB RELT RETREG1 RFLNB RGS10 RHBDD2 RHEB RHOB RHOBTB3 RHOC RHOD RHOF RHOV RIC8A RILP RIMKLB RIMOC1 RIOK2 RIOK3 RLF RLIG1 RMP64 RND3 RNF113A RNF114 RNF115 RNF130 RNF167 RNF19A RNF223 RNF7 RNMT ROCK1 ROCK2 RP9 RPAIN RPL10 RPL10A RPL11 RPL12 RPL13 RPL13A RPL14 RPL17 RPL18 RPL18A RPL19 RPL21 RPL22L1 RPL23 RPL23A RPL24 RPL26 RPL27 RPL27A RPL28 RPL29 RPL3 RPL30 RPL31 RPL32 RPL34 RPL35A RPL36AL RPL37 RPL37A RPL38 RPL39 RPL39L RPL4 RPL41 RPL5 RPL6 RPL7A RPL7L1 RPL9 RPLP0 RPLP1 RPLP2 RPP38 RPS10 RPS11 RPS12 RPS14 RPS15A RPS16 RPS18 RPS19 RPS19BP1 RPS20 RPS21 RPS23 RPS24 RPS25 RPS27 RPS27A RPS28 RPS29 RPS3 RPS3A RPS4X RPS6 RPS6KB2 RPS7 RPS8 RPS9 RRM1 RRM2 RSBN1 RSF1 RSL24D1 RSPRY1 RSRC2 RSRP1 RTCB RTL8B RTL8C RUSC1 RWDD1 RYBP S100A10 S100A11 S100A14 S100A16 S100A2 S100A4 S100A6 S100A9 S100P SACK1A SACK1D SAMD4A SAP18 SAP30BP SAR1A SARNP SAT1 SAT2 SAV1 SBDS SCAND1 SCD SDC4 SDCBP SDCBP2 SEC61G SEC62 SELENOM SELENOW SEM1 SEPTIN7 SERF2 SERINC1 SERPINB6 SERPINE1 SERPINE2 SERTAD1 SERTAD2 SESN2 SF3B1 SF3B3 SF3B4 SF3B6 SFPQ SFRP1 SFXN1 SGK1 SGMS1 SGO2 SGTA SH2D3A SH3BGRL3 SH3YL1 SHC1 SHMT2 SIRT7 SKIL SKP1 SLC10A3 SLC16A4 SLC1A3 SLC1A5 SLC25A1 SLC25A25 SLC25A39 SLC25A6 SLC2A3 SLC2A4RG SLC31A2 SLC38A2 SLC39A1 SLC39A4 SLC39A6 SLC3A2 SLC44A3 SLC4A1AP SLC4A7 SLC7A11 SLC7A5 SLC7A6OS SLFN12 SLFN5 SLPI SLTM SLU7 SMAD2 SMARCA5 SMARCB1 SMC1A SMC3 SMC4 SMC5 SMCHD1 SMDT1 SMG9 SMIM14 SMIM26 SMOX SMTN SNAPC1 SNRPB2 SNRPD1 SNRPD3 SNRPG SNW1 SNX3 SOX15 SOX4 SPAG1 SPAG7 SPAG9 SPART SPATS2L SPDL1 SPHK1 SPOP SPP1 SPRING1 SPTAN1 SPTBN1 SPTY2D1 SQLE SQSTM1 SREK1 SRGN SRM SRP19 SRPK1 SRSF11 SRSF2 SRSF7 SSB SSBP1 SSH2 SSR2 ST13 STAG2 STARD10 STAU1 STC2 STK17A STMP1 STUB1 STX3 STX5 STXBP6 SUB1 SUMO3 SUN3 SUPT4H1 SURF6 SVIL SVIP SWI5 SYF2 SYNE2 SYNGR2 SYS1 TACC3 TACSTD2 TAF15 TAF1D TAF7 TAF9 TAGLN TAGLN2 TARS1 TATDN1 TAX1BP1 TAX1BP3 TCEA2 TCEAL4 TCIM TCOF1 TDP2 TENT5B TERF2IP TES TFDP1 TFPI TFPI2 TGFB2 TGFBR1 TGM2 THAP1 THAP7 THG1L THUMPD2 THUMPD3 TIAM2 TIMM22 TIMM44 TIMP2 TIMP3 TINAGL1 TIPARP TIPRL TJP1 TK1 TKT TM4SF1 TMA7 TMBIM4 TMBIM6 TMC4 TMCO1 TMED1 TMEM101 TMEM106B TMEM106C TMEM134 TMEM14B TMEM14C TMEM156 TMEM158 TMEM167B TMEM208 TMEM219 TMEM222 TMEM230 TMEM242 TMEM40 TMEM52B TMEM54 TMEM59 TMPO TMSB10 TMSB4X TMUB1 TNFAIP3 TNFRSF12A TNIP1 TNNT1 TNPO1 TOMM20 TOMM34 TOMM7 TOP1 TOP2A TOPORS TOX4 TPD52L1 TPD52L2 TPI1 TPM1 TPM3 TPR TPT1 TPX2 TRA2A TRA2B TRAF2 TRAPPC1 TRAPPC2B TRAPPC6B TRIB3 TRIM16 TRIM29 TRIM38 TRIM4 TRIM44 TRIO TRIOBP TRIP12 TRIP6 TRIR TRMT61A TSC22D1 TSC22D2 TSC22D3 TSG101 TSLIG2 TSPAN2 TSTD1 TTC14 TTC3 TTK TTLL4 TTYH1 TUBA1B TUBA1C TUBA4A TUBB TUBB4B TUBE1 TUBG1 TUFT1 TUT7 TXNDC17 TXNIP TXNL1 TXNL4A TXNL4B TXNRD1 TXNRD2 TYMS UBALD2 UBC UBE2B UBE2C UBE2D1 UBE2D2 UBE2D3 UBE2D4 UBE2F UBE2H UBE2J2 UBE2L3 UBE2Q1 UBE2S UBE2T UBTF UBXN1 UCHL1 UCHL5 UFC1 UFD1 UGCG UGDH UPF3B UPP1 UQCC4 UQCR10 UQCR11 UQCRQ USB1 USE1 USP14 USP40 USP43 USP53 UTP23 UTP3 VAMP2 VAV1 VDAC1 VDAC2 VEGFA VEGFB VGF VOPP1 VPS25 VPS4A VSTM1 VTI1B WAC WBP4 WDR35 WFDC2 WHAMM WSB1 WTAP XBP1 XPA XPO1 XRCC5 XRN1 YARS1 YARS2 YDJC YES1 YIPF4 YJU2B YKT6 YPEL5 YRDC YTHDC1 YTHDF2 YWHAG YWHAH YWHAZ ZBED8L ZBTB10 ZBTB35 ZBTB38 ZBTB43 ZFAND1 ZFAND2A ZFAND2B ZFAND3 ZFAND5 ZFP36L1 ZFP36L2 ZFPL1 ZFR ZG16B ZKSCAN1 ZMIZ2 ZMYM5 ZNF134 ZNF217 ZNF226 ZNF24 ZNF274 ZNF292 ZNF296 ZNF3 ZNF326 ZNF350 ZNF394 ZNF408 ZNF419 ZNF428 ZNF480 ZNF581 ZNF593 ZNF622 ZNF655 ZNF670 ZNF701 ZNF706 ZNF75A ZNF766 ZNF773 ZNF787 ZNF791 ZRANB2 ZWINT ZYX

Column: 41467_2022_34889_MOESM4_ESM.xlsx-Sheet_1-gene_name
Caption: and whose expression pattern was maintained in late samples (n = 847) (Supplementary Data **3**)  Supplementary Data 3
Genes (817): ABCD3 ABHD17C ACBD4 ACOX3 ACP3 ACSL4 ADAM23 ADGRL2 AEBP2 AGL AGR2 AGTPBP1 AHCYL1 AK4 AKR1B10 AKR1C1 AKR1C2 AKT1 ALCAM ALDH18A1 ALDH2 ALDH3A1 ALDH3A2 ALDH3B2 AMIGO1 AMIGO2 AMMECR1 AMPD2 ANK1 ANKRD1 ANKRD33B ANPEP ANTXR1 AP4B1 API5 APMAP APOBEC3F APOBEC3G APOL4 AQP3 ARAP2 ARF3 ARF6 ARHGAP24 ARHGAP29 ARHGEF28 ARHGEF38 ARHGEF6 ARIH1 ARL4A ARRB1 ASAH1 ATP13A3 ATP1A1 ATP2A3 ATP5PB ATP6AP1 ATP6V1C2 ATXN7L2 AXIN2 AXL B3GALNT2 B3GNT2 BAHCC1 BAMBI BCAP29 BCAR3 BCAS1 BCAS2 BDKRB2 BEND7 BICDL1 BKGD BLTP2 BLVRA BMAL1 BMP4 BMP5 BMP7 BMPR1B BNIPL BTBD6 C1orf115 C1orf116 C2CD5 C6orf132 C9orf152 CA12 CAB39 CABYR CACHD1 CADM4 CAMK2D CAPN13 CAPZA1 CAV1 CAV2 CBX6 CC2D2A CCBE1 CCDC18 CCDC68 CCDC9B CCL28 CCNB2 CCNG2 CD101 CD164 CD24 CD36 CD58 CD63 CD99L2 CDC37 CDC42EP5 CDC7 CDK2AP2 CDKN1A CDYL2 CEACAM6 CELSR2 CELSR3 CEPT1 CERK CERS4 CERS6 CES1 CHMP1B CHMP5 CLCC1 CLIC3 CLIC4 CLN5 CLUH CMAS CMBL CMTM8 CNGB1 CNN3 COG2 COMMD9 CORO1B CORO2A COX20 CP CPD CPE CPED1 CPSF2 CRACR2B CREG1 CRIP2 CRYZ CSDE1 CST3 CSTPP1 CTNNAL1 CTSD CTSF CTTNBP2NL CXCL1 CXCL8 CYB561D1 CYB5R1 CYP1B1 CYP2J2 CYP4B1 CYP4F12 CYP4F3 CYP4F8 CYP4X1 CYP4Z1 CYRIA CYTH2 DAAM1 DAPK1 DBT DCLRE1B DDAH1 DDX20 DDX54 DEGS2 DENND2C DENND2D DENND4A DERA DIAPH2 DMBT1 DNAJB4 DNAJB9 DNAJC10 DNAJC12 DNAJC6 DNASE1L1 DNASE2 DNTTIP2 DOCK7 DOLPP1 DPH5 DPP9 DPYD DR1 DRAM2 DSTN DTX3L DUSP3 DUSP5 DYRK2 ECHDC2 ECPAS EDN1 EEIG2 EFCAB11 EFEMP1 EGFL7 EGFR EGLN3 EHBP1 EIF2AK4 EIF2B2 EIF4E3 ELAPOR1 ELAPOR2 ELK3 EMC3 EMC7 EME2 EML5 EMP1 EMP2 ENAH ENC1 EPHX1 EPS8 EPS8L1 ERCC6 ERO1B ETS2 EVI5 EVL EXT1 EXTL2 EYA4 F11R F3 FAM149B1 FAM53C FANCF FARP1 FAXDC2 FBLN1 FBXO33 FCGRT FERMT1 FIGN FLRT3 FMO5 FN1 FNBP1L FNIP2 FOXA1 FOXN3 FRAS1 FRMD6 FTL FYB1 FZD3 G6PD GALC GALNS GALNT6 GALNT7 GAPDH GAS7 GBP3 GCLC GCLM GCNT4 GDAP2 GDF15 GDPD1 GEM GFPT2 GINM1 GLMN GLRX GLRX5 GLTP GMPS GNA12 GNAI1 GNAI2 GNAI3 GNG12 GOLGA3 GPNMB GPR156 GPR39 GPRC5A GPRC5C GPSM2 GPX2 GRHL3 GRN GSKIP GSTM4 GTF2B GTF2E2 GTF3C3 GULP1 GUSB HACD3 HENMT1 HERPUD1 HEXB HEXIM2 HEY1 HHIPL2 HILPDA HIPK1 HLA-DQB1 HMG20A HMGA1 HMGA2 HMGB3 HOMER2 HOXC13 HS2ST1 HSD17B11 HSD17B14 HSD3B1 HSPA13 HYAL1 IARS1 ICE2 IDH1 IFFO2 IFNGR1 IFTAP IGF2 IGF2BP1 IGF2BP2 IGF2BP3 IGFBP4 IGSF3 IL11 IL20RA IL20RB ILF3 INHA INHBB INKA2 INPP5J INSL4 INTS13 IPO8 IRAK2 IREB2 IRX3 ITFG2 ITGA6 ITGB8 ITM2C JAK1 JCAD JPH2 JRKL KCNC4 KDELR3 KDM5A KHDRBS1 KHSRP KIAA1549L KIF1C KIF3C KIFAP3 KLHL42 KLHL5 KLK7 KRT13 KRT17 KRTCAP3 KSR2 KTN1 KYAT3 LAMP2 LAMTOR5 LDHB LDHD LDOC1 LGALS3BP LGMN LGR6 LHPP LIFR LIMCH1 LITAF LMBRD1 LMNB2 LMO4 LNX1 LOXL1 LPAR1 LRIF1 LRIG2 LRPAP1 LRRC8B LRRC8C LRRC8D LTA4H LTBP2 LURAP1L LYPD6 MAB21L3 MACIR MAGEF1 MAN1A2 MAN1B1 MAP3K5 MAP4K5 MARCKS MB MBNL3 MCOLN3 MDK ME2 MEAF6 MECOM MET MEX3C MGST2 MIEN1 MIGA1 MILR1 MIS18BP1 MLPH MOCOS MORF4L2 MOSPD1 MOV10 MPZL2 MRPS35 MSN MTF2 MTHFD1 MTRR MUC3A MYH15 MYO1E MYO5A MYO6 MYSM1 N4BP2L1 NAA50 NAALADL2 NAGK NALCN NAP1L1 NAPG NAV3 NBEA NBN NBPF26 NCF2 NCR3LG1 NEU3 NFKBIA NGF NHERF2 NINJ1 NMNAT2 NOD2 NOTCH2 NPEPPS NQO1 NR2F2 NR4A1 NR5A2 NRAS NRDC NUCB1 NUDT14 NUDT4 NUMB ODF2L OLFML3 OSBP2 OSGIN2 OSR1 OSTM1 OXCT1 OXR1 P2RX4 P3H2 P4HB PACS2 PALLD PALMD PALS1 PAM PAPOLA PARVA PBXIP1 PCDH7 PCSK6 PDE5A PECAM1 PEX13 PGD PGLYRP4 PGM2L1 PHGDH PHPT1 PHTF1 PI3 PIGT PIP5K1B PKN2 PKP2 PLAUR PLCB1 PLCE1 PLCG2 PLCL2 PLD3 PLEKHD1 PLPP1 PLPP3 PLRG1 PLS3 PLTP PLXNA2 POMT2 PON2 PON3 POP4 POPDC3 POR PPM1M PPP1CC PPP1R1B PPP1R9A PPP2R3A PPP2R5C PPP2R5E PPP4R3A PPT1 PRKAA2 PRKAB2 PRKACB PRKAR2B PRNP PRPF19 PRPF38B PSAT1 PSCA PSD3 PSIP1 PSMA5 PSRC1 PTCHD1 PTGFRN PTGR1 PTK2B PTPRB PTTG1IP PUS7 PUS7L PXMP4 PXN PYGL RAB29 RABGGTB RAI14 RAP1A RAP1GAP2 RAP2C RASAL2 RASEF RASSF4 RAVER2 RBM15 RBMXL1 RERG RGL1 RHOC RHOT1 RHOU RNASE1 RND1 RNF130 RNF152 RNF19A RNPC3 RPAP2 RPL11 RPL5 RPS6KA5 RRAS RSBN1 RTCA RTF1 RUMY2 RWDD3 S1PR3 SARAF SASS6 SCN1B SCN4B SCNN1B SCP2 SCPEP1 SDC1 SDC4 SEC22B SEL1L SELENOP SEMA3A SEMA5A SERBP1 SERINC2 SESN1 SETD3 SFRP1 SGCE SGSH SGSM2 SH3BGRL2 SH3GLB1 SHC3 SHPK SIDT1 SIK3 SIKE1 SIPA1L1 SLC16A1 SLC16A14 SLC16A3 SLC1A1 SLC22A15 SLC25A20 SLC25A24 SLC2A12 SLC2A4RG SLC30A7 SLC35A3 SLC35D1 SLC39A14 SLC3A2 SLC44A3 SLC46A3 SLC51A SLC6A14 SLC6A17 SLC71A1 SLC7A2 SLC7A8 SLFN5 SLPI SMARCA1 SMIM14 SMPD3 SNCG SNTB1 SORT1 SOWAHC SOX15 SOX4 SPART SPDEF SPRY2 SPTSSB SRGAP2C SRSF11 SSC5D SSX2IP ST6GAL1 ST7L STAM2 STARD10 STOM STRAP STRIP1 STT3B STX16 STX3 STXBP3 STXBP6 SWAP70 SYT17 SYTL2 TAF13 TAF9B TALDO1 TBC1D4 TBX15 TC2N TCF3 TCF7L1 TDP2 TENT5A TERF2IP TEX2 TFAP2C TFDP1 TFG TGFBR3 TGIF1 TIMP1 TLCD4 TLR5 TM2D2 TM7SF2 TMC6 TMED5 TMEM123 TMEM132A TMEM135 TMEM150C TMEM167B TMEM37 TMEM41B TMEM50A TMEM71 TMEM92 TMEM9B TMPRSS2 TMPRSS4 TMUB2 TMX2 TNC TNFRSF11A TNFRSF19 TNFSF10 TNIK TOMM34 TP53I11 TP53INP1 TP63 TPPP TPPP3 TRAP1 TRIB1 TRIM33 TRIM45 TRIQK TRMT13 TRPV2 TSC22D1 TSKU TSPAN12 TSPAN13 TSPAN2 TSPAN3 TTC8 TTF2 TTL TTLL7 TUT4 TYW3 UACA UCP2 ULK2 UNC13B UPK2 USP33 VANGL1 VASH1 VAV2 VAV3 VSIG10L VTA1 VTCN1 WARS2 WASF1 WBP1L WBP2 WDR11 WDR17 WDR25 WDR3 WDR47 WDR77 WLS WNT2B WNT3A WNT9A WWP1 XBP1 XG XPR1 YPEL3 YTHDC2 YY1 ZBTB7C ZDBF2 ZDHHC13 ZDHHC8 ZFP1 ZFYVE9 ZNF106 ZNF326 ZNF407 ZNF462 ZNF488 ZNF605 ZNF621 ZNF629 ZNF644 ZNF680 ZNF697 ZNF761 ZNF813 ZNHIT6 ZXDB ZYG11B ZZZ3

Column: 41467_2022_34889_MOESM4_ESM.xlsx-Sheet_1-gene_id
Caption: and whose expression pattern was maintained in late samples (n = 847) (Supplementary Data **3**)  Supplementary Data 3
Genes (824): ABCD3 ABHD17C ACBD4 ACOX3 ACP3 ACSL4 ADAM23 ADGRL2 AEBP2 AGL AGR2 AGTPBP1 AHCYL1 AK4 AKR1B10 AKR1C1 AKR1C2 AKT1 ALCAM ALDH18A1 ALDH2 ALDH3A1 ALDH3A2 ALDH3B2 AMIGO1 AMIGO2 AMMECR1 AMPD2 ANK1 ANKRD1 ANKRD33B ANPEP ANTXR1 AP4B1 API5 APMAP APOBEC3F APOBEC3G APOL4 AQP3 ARAP2 ARF3 ARF6 ARHGAP24 ARHGAP29 ARHGEF28 ARHGEF38 ARHGEF6 ARIH1 ARL4A ARRB1 ASAH1 ATP13A3 ATP1A1 ATP2A3 ATP5PB ATP6AP1 ATP6V1C2 ATXN7L2 AXIN2 AXL B3GALNT2 B3GNT2 BAHCC1 BAMBI BCAP29 BCAR3 BCAS1 BCAS2 BDKRB2 BEND7 BICDL1 BKGD BLTP2 BLVRA BMAL1 BMP4 BMP5 BMP7 BMPR1B BNIPL BTBD6 C1orf115 C1orf116 C2CD5 C6orf132 C9orf152 CA12 CAB39 CABYR CACHD1 CADM4 CAMK2D CAPN13 CAPZA1 CAV1 CAV2 CBX6 CC2D2A CCBE1 CCDC18 CCDC68 CCDC9B CCL28 CCNB2 CCNG2 CD101 CD164 CD24 CD36 CD58 CD63 CD99L2 CDC37 CDC42EP5 CDC7 CDK2AP2 CDKN1A CDYL2 CEACAM6 CELSR2 CELSR3 CEPT1 CERK CERS4 CERS6 CES1 CHD9NB CHMP1B CHMP5 CLCC1 CLIC3 CLIC4 CLN5 CLUH CMAS CMBL CMTM8 CNGB1 CNN3 COG2 COMMD9 CORO1B CORO2A COX20 CP CPD CPE CPED1 CPSF2 CRACR2B CREG1 CRIP2 CRYZ CSDE1 CST3 CSTPP1 CTNNAL1 CTSD CTSF CTTNBP2NL CXCL1 CXCL8 CYB561D1 CYB5R1 CYP1B1 CYP2J2 CYP4B1 CYP4F12 CYP4F3 CYP4F8 CYP4X1 CYP4Z1 CYRIA CYTH2 DAAM1 DAPK1 DBT DCLRE1B DDAH1 DDX20 DDX54 DEGS2 DENND2C DENND2D DENND4A DERA DIAPH2 DMBT1 DNAJB4 DNAJB9 DNAJC10 DNAJC12 DNAJC6 DNASE1L1 DNASE2 DNTTIP2 DOCK7 DOLPP1 DPH5 DPP9 DPYD DR1 DRAM2 DSTN DTX3L DUSP3 DUSP5 DYRK2 ECHDC2 ECPAS EDN1 EEIG2 EFCAB11 EFEMP1 EGFL7 EGFR EGLN3 EHBP1 EIF2AK4 EIF2B2 EIF4E3 ELAPOR1 ELAPOR2 ELK3 EMC3 EMC7 EME2 EML5 EMP1 EMP2 ENAH ENC1 EPHX1 EPS8 EPS8L1 ERCC6 ERO1B ETS2 EVI5 EVL EXT1 EXTL2 EYA4 F11R F3 FAM149B1 FAM53C FANCF FARP1 FAXDC2 FBLN1 FBXO33 FCGRT FERMT1 FIGN FLRT3 FMO5 FN1 FNBP1L FNIP2 FOXA1 FOXN3 FRAS1 FRMD6 FTL FYB1 FZD3 G6PD GALC GALNS GALNT6 GALNT7 GAPDH GAS7 GBP3 GCLC GCLM GCNT4 GDAP2 GDF15 GDPD1 GEM GFPT2 GINM1 GLMN GLRX GLRX5 GLTP GMPS GNA12 GNAI1 GNAI2 GNAI3 GNG12 GOLGA3 GPNMB GPR156 GPR39 GPRC5A GPRC5C GPSM2 GPX2 GRHL3 GRN GSKIP GSTM4 GTF2B GTF2E2 GTF3C3 GULP1 GUSB HACD3 HENMT1 HERPUD1 HEXB HEXIM2 HEY1 HHIPL2 HILPDA HIPK1 HLA-DQB1 HMG20A HMGA1 HMGA2 HMGB3 HOMER2 HOXC13 HS2ST1 HSD17B11 HSD17B14 HSD3B1 HSPA13 HYAL1 IARS1 ICE2 IDH1 IFFO2 IFNGR1 IFTAP IGF2 IGF2BP1 IGF2BP2 IGF2BP3 IGFBP4 IGSF3 IL11 IL20RA IL20RB ILF3 INHA INHBB INKA2 INPP5J INSL4 INTS13 IPO8 IRAK2 IREB2 IRX3 ITFG2 ITGA6 ITGB8 ITM2C JAK1 JCAD JPH2 JRKL KAT14 KCNC4 KDELR3 KDM5A KHDRBS1 KHSRP KIAA1549L KIF1C KIF3C KIFAP3 KLHL42 KLHL5 KLK7 KRT13 KRT17 KRTCAP3 KSR2 KTN1 KYAT3 LAMP2 LAMTOR5 LDHB LDHD LDOC1 LGALS3BP LGMN LGR6 LHPP LIFR LIMCH1 LITAF LMBRD1 LMNB2 LMO4 LNX1 LOXL1 LPAR1 LRIF1 LRIG2 LRPAP1 LRRC8B LRRC8C LRRC8D LTA4H LTBP2 LURAP1L LYPD6 MAB21L3 MACIR MAGEF1 MAN1A2 MAN1B1 MAP3K5 MAP4K5 MARCHF1 MARCHF4 MARCKS MB MBNL3 MCOLN3 MDK ME2 MEAF6 MECOM MET MEX3C MGST2 MIEN1 MIGA1 MILR1 MIS18BP1 MLPH MOCOS MORF4L2 MOSPD1 MOV10 MPZL2 MRPS35 MSN MTF2 MTHFD1 MTRR MUC3A MYH15 MYO1E MYO5A MYO6 MYSM1 N4BP2L1 NAA50 NAALADL2 NAGK NALCN NAP1L1 NAPG NAV3 NBEA NBN NBPF26 NCF2 NCR3LG1 NEU3 NFKBIA NGF NHERF2 NINJ1 NMNAT2 NOD2 NOTCH2 NPEPPS NQO1 NR2F2 NR4A1 NR5A2 NRAS NRDC NUCB1 NUDT14 NUDT4 NUMB ODF2L OLFML3 OSBP2 OSGIN2 OSR1 OSTM1 OXCT1 OXR1 P2RX4 P3H2 P4HB PACS2 PALLD PALMD PALS1 PAM PAPOLA PARVA PBXIP1 PCDH7 PCSK6 PDE5A PECAM1 PEX13 PGD PGLYRP4 PGM2L1 PHGDH PHPT1 PHTF1 PI3 PIGT PIP5K1B PKN2 PKP2 PLAUR PLCB1 PLCE1 PLCG2 PLCL2 PLD3 PLEKHD1 PLPP1 PLPP3 PLRG1 PLS3 PLTP PLXNA2 POMT2 PON2 PON3 POP4 POPDC3 POR PPM1M PPP1CC PPP1R1B PPP1R9A PPP2R3A PPP2R5C PPP2R5E PPP4R3A PPT1 PRKAA2 PRKAB2 PRKACB PRKAR2B PRNP PRPF19 PRPF38B PSAT1 PSCA PSD3 PSIP1 PSMA5 PSRC1 PTCHD1 PTGFRN PTGR1 PTK2B PTPRB PTTG1IP PUS7 PUS7L PXMP4 PXN PYGL RAB29 RABGGTB RAI14 RAP1A RAP1GAP2 RAP2C RASAL2 RASEF RASSF4 RAVER2 RBM15 RBMXL1 RERG RGL1 RHOC RHOT1 RHOU RNASE1 RND1 RNF130 RNF152 RNF19A RNPC3 RPAP2 RPL11 RPL5 RPS6KA5 RRAS RSBN1 RTCA RTF1 RUMY2 RWDD3 S1PR3 SARAF SARS1 SASS6 SCN1B SCN4B SCNN1B SCP2 SCPEP1 SDC1 SDC4 SEC22B SEL1L SELENOF SELENOP SEMA3A SEMA5A SEPTIN10 SERBP1 SERINC2 SESN1 SETD3 SFRP1 SGCE SGSH SGSM2 SH3BGRL2 SH3GLB1 SHC3 SHPK SIDT1 SIK3 SIKE1 SIPA1L1 SLC16A1 SLC16A14 SLC16A3 SLC1A1 SLC22A15 SLC25A20 SLC25A24 SLC2A12 SLC2A4RG SLC30A7 SLC35A3 SLC35D1 SLC39A14 SLC3A2 SLC44A3 SLC46A3 SLC51A SLC6A14 SLC6A17 SLC71A1 SLC7A2 SLC7A8 SLFN5 SLPI SMARCA1 SMIM14 SMPD3 SNCG SNTB1 SORT1 SOWAHC SOX15 SOX4 SPART SPDEF SPRY2 SPTSSB SRGAP2C SRSF11 SSC5D SSX2IP ST6GAL1 ST7L STAM2 STARD10 STOM STRAP STRIP1 STT3B STX16 STX3 STXBP3 STXBP6 SWAP70 SYT17 SYTL2 TAF13 TAF9B TALDO1 TBC1D4 TBX15 TC2N TCF3 TCF7L1 TDP2 TENT5A TERF2IP TEX2 TFAP2C TFDP1 TFG TGFBR3 TGIF1 TIMP1 TLCD4 TLR5 TM2D2 TM7SF2 TMC6 TMED5 TMEM123 TMEM132A TMEM135 TMEM150C TMEM167B TMEM37 TMEM41B TMEM50A TMEM71 TMEM92 TMEM9B TMPRSS2 TMPRSS4 TMUB2 TMX2 TNC TNFRSF11A TNFRSF19 TNFSF10 TNIK TOMM34 TP53I11 TP53INP1 TP63 TPPP TPPP3 TRAP1 TRIB1 TRIM33 TRIM45 TRIQK TRMT13 TRPV2 TSC22D1 TSKU TSPAN12 TSPAN13 TSPAN2 TSPAN3 TTC8 TTF2 TTL TTLL7 TUT4 TYW3 UACA UCP2 ULK2 UNC13B UPK2 USP33 VANGL1 VASH1 VAV2 VAV3 VSIG10L VTA1 VTCN1 WARS2 WASF1 WBP1L WBP2 WDR11 WDR17 WDR25 WDR3 WDR47 WDR77 WLS WNT2B WNT3A WNT9A WWP1 XBP1 XG XPR1 YPEL3 YTHDC2 YY1 ZBTB7C ZDBF2 ZDHHC13 ZDHHC8 ZFP1 ZFYVE9 ZNF106 ZNF326 ZNF407 ZNF462 ZNF488 ZNF605 ZNF621 ZNF629 ZNF644 ZNF680 ZNF697 ZNF761 ZNF813 ZNHIT6 ZXDB ZYG11B ZZZ3
